Paper: PMC12976838
Gene lists read by software from the paper's tables and supplementary files (Rummagene). Names were converted to human gene symbols, whatever the organism studied; row order is not kept.

Column: PMIC-26--s001.xlsx-Table_S5-Unnamed_2
Genes (1547): TSG101, CCNY, TUBB2A, CBFB, CCT2, EXOC4, YWHAZ, TRIM29, HDAC2, PSME3, CYCS, RPS12, STXBP2, CUL4A, RECQL, EIF5B, NES, SNRNP200, FLNB, RPL15, OSBP, FMNL1, HUWE1, DDX6, RBBP4, MRPL46, BZW1, NT5C3A, RPS15, HMGB2, HEATR1, ABI1, RPS3, CDH1, PAFAH1B2, NUDC, TUBB, HNRNPA2B1, MPZL2, DNPEP, TRMT112, TUBB8, RAP1A, SUB1, KPNA3, IPO4, ACTN4, S100A16, ATP6V1A, RAB2A, S100A11, USP5, RHEB, UNC45A, RASA3, EIF3K, SLC5A3, ANP32B, H2AC20, RPL37A, PRMT5, RAB5C, DNM2, EIF2B4, YBX1, RPL27A, MAGOHB, ANO6, USP10, SRI, NCAPD2, MYO18A, BCAP31, RPL19, CCT7, HSPD1, YWHAH, RPL6, NCKAP1, KRT13, PCYOX1, LCP1, MESD, UGDH, CTPS2, HSPG2, AIMP2, STX3, ELAVL1, PPAT, DPYSL3, RALA, STOML2, GDI2, SLC2A1, LAP3, RAB22A, ARF6, CSNK1G3, RPL4, EPS8, AK1, SAR1A, U2SURP, NUP155, CNN2, POLE4, RPS3A, CAPZA1, PLIN3, RBM12, CDK1, NASP, TNIK, ACO1, SGPL1, SRP14, ACTBL2, CAPG, H1-0, CSK, STT3A, NUP205, ARRDC1, TRIO, EIF2AK2, MYO1B, VAPB, MANF, SF3B3, MPZL1, COPS3, RPS4X, ACSL4, SNRPD1, BAIAP2L1, FHL1, DHCR7, ARHGAP18, PSMD11, PSPC1, ARPC1A, LRRFIP1, HSPA1B, CALU, XRCC6, SFPQ, VAMP2, KPNA2, GRPEL1, GRK6, PPP2R5D, HK2, EPS8L3, GPRC5A, SEPTIN2, SLC12A7, TOMM34, XPO5, PDXK, LIN7C, EPB41L2, TPD52L2, HNRNPR, VAC14, YWHAE, FLOT2, EIF3C, SNRPA, SLC3A2, PPP2R2A, RAB1A, RRM2, PCNA, GLO1, SORD, XPO1, STT3B, PPFIBP1, CARHSP1, CAD, HNRNPK, GNAI1, KPNA4, SLC4A7, TUBA1A, SET, SBF1, SORBS1, ATP5PO, WDR77, RPS20, PRNP, AP3D1, MACC1, H1-5, ARCN1, IQGAP1, EIF3E, KPNB1, PSMB5, DLG3, GLIPR2, PPIB, IGSF8, KIF14, SMARCC2, STXBP1, MYL6, EIF3F, CYSTM1, GNPDA1, LSM12, PCBP1, FN1, UBE2K, COTL1, PSMC4, VAT1, POR, APOB, CASK, BRIX1, RPLP2, RPS15A, RPL29, ASNS, PPID, PRDX6, RDX, ESD, NDRG3, TKFC, VDAC1, CENPB, FKBP4, EPRS1, GPC1, CDC42, HNRNPA3, HSP90AA1, LTA4H, RAE1, PSMB6, ARL3, PGAM5, OCLN, RHOC, AP2A1, HNRNPF, EIF4A2, SH3KBP1, TPM3, DLST, SERPINB1, DPYSL2, CSDE1, MTA2, GNAI2, DRG1, RPL11, SNRPD2, LRRC8A, TKT, CEP55, FMNL2, NF1, RAB5A, RPL18, PAK2, RPL7A, CALM2, ARPC3, TOMM22, ARPC5L, APEH, FNTA, MYO1D, DIP2B, ECT2, LMNB1, YWHAG, HSPA4L, ACOT7, RPL17, ITGAV, KIF4A, PSMA2, UPF1, PPFIA1, MTREX, RPL14, CRKL, TF, THOP1, DDX42, CLUH, PDCD6IP, RPS23, ADAM10, COPE, TBCA, ACTR3B, ITGA3, VARS1, AP1G1, HNRNPM, GLRX3, CDCP1, VIM, RSL1D1, VCL, RRBP1, PSMD8, GNA13, EHD1, ALDH1A3, GNB2, UBE2V2, MARCKSL1, MCM4, LMO7, ATP6V1B2, NAP1L1, MAP2K1, HADHA, TLN1, NDUFS1, SYT1, EEPD1, PRDX4, FLII, PPP3CA, EIF2S2, EIF4A1, ACSS2, GYS1, SGTA, EWSR1, PRDX1, SKP1, RACK1, RAB14, PSMB1, PREP, RPL21, DOCK6, DDAH2, GLUD1, TGFBI, SEC11A, ACTN1, ACADVL, CDK5, EEF1A2, LSR, HNRNPU, LGALS3, SEC23B, BZW2, TUBA4A, PAPOLA, NAGK, EEF1B2, SMS, LRRC59, SNRNP70, EPHX1, CTDSP1, IPO11, BLVRB, GNG5, GCLC, MCM3, MATR3, RCN1, COPA, FSCN1, MFGE8, SLC7A6, IGF2BP1, CKB, RPL38, TMPO, ENO1, ITGA6, LLGL1, PYGL, PSMC1, RRP12, RRM1, ERP29, STRA6, GNPNAT1, SLC29A1, AP3B1, EPHA4, SMU1, EIF3A, KYAT1, RHOF, ARHGEF1, FGD5, RPL8, NME1-NME2, TXN, CHD4, APOE, RUVBL1, PRDX2, SRP68, TPT1, ALDH7A1, EFHD2, CCAR2, EHD4, VDAC2, PPP6C, GSS, PGD, TOMM70, LAD1, ECH1, SSBP1, GPC4, GOT2, CAMK2D, SNX3, ITPR2, CTNNBL1, FUS, LRRC1, SHMT2, EBP, HNRNPD, DDX5, VIL1, DEK, SF3A1, RPL18A, EPB41L1, PSME1, KDM1A, BANF1, SPR, EIF2S3, LYN, SH3BGRL3, PTPRA, EPS8L2, GNAS, H3C1, MYH10, SYPL1, MRTO4, MYL1, GBE1, DDX39A, STK4, KRAS, DHX15, PNP, PNN, PSME2, RASGRF1, NDRG1, RPS11, XPO7, CORO1B, CNP, CHMP2A, PRDX3, RPS16, DNAJA1, ATP5F1B, ST14, NUP93, SRSF7, CEMIP2, RALY, IARS1, VPS28, RPL26, ARHGAP35, CSNK1A1, CMIP, RAB8A, CTBP2, H4C1, MVB12A, DCXR, ITGA2, RPS27A, EIF4B, TWF1, LGALS3BP, PSMA6, RPL36, SAE1, GPI, ACTC1, API5, AGO1, CYB5B, NSDHL, DYNC2H1, ATP1B3, PRF1, DPM1, SPTBN2, HYOU1, SLC25A11, CALR, ARHGAP12, CAPZB, PSMA4, RPL23A, INCENP, RPS5, HACD3, ARHGDIA, NUTF2, COASY, PLPBP, TALDO1, H1-10, H1-4, PRKCSH, TAX1BP3, PSMA5, CCT4, PARVA, PSMD5, PAIP1, SLC5A6, SDCBP, CLTC, RAN, HNRNPAB, OGDH, HSPH1, FH, VPS35, CAPRIN1, MCAM, RPA2, UBE2V1, NQO1, TRIM25, SKIC8, RPL10, KHDRBS1, DDX39B, RPS21, CDC42BPB, CLIC5, NMT1, CHP1, APMAP, SNX9, ACTR1A, FLNA, PSMC5, CLIC1, CNOT1, IDE, NUDT21, SERPINB6, ABR, EIF3B, DDB1, CRYZ, EXOC7, TRA2B, HMGB1, SERPINH1, PLP2, PDLIM5, DNAJB11, GNB1, RPLP0, CD58, ANXA7, DYNC1LI1, ENO2, MDH2, YARS1, TPBG, MCM6, TARDBP, MSH6, COPS4, ARL1, SNRPD3, RPS17, ADH5, IDH1, EDAR, POLR2B, DSP, H1-2, COPS2, HEBP1, PPA1, UBE2M, PSMD7, RPL7, KARS1, UBE2L3, KIAA1671, ACP1, EIF3H, SMC3, EIF4G2, ANKHD1, SERPINB9, TRAP1, SF3B6, SLC38A2, TWF2, HSP90B1, COPG1, RPL27, ASS1, ABCC4, LSM1, HPRT1, CD46, F11R, AP1B1, GSTT1, TNFRSF10A, CAPN2, SLC30A1, EEF1G, TECR, SF1, FDPS, DOCK9, EIF4E, PDIA4, ADSL, ANLN, MTAP, VSNL1, MAPK1, CD81, PRAG1, RUVBL2, SLK, RARS1, SLC25A5, VASP, MAGED2, DBI, AIDA, RSU1, SNRNP40, UBA6, TARS1, ACTL6A, CSNK2A2, COPS5, PTPN1, PFDN2, AKR7A2, CANX, UGP2, ARAF, MACROD1, CTNNA2, GTF2I, MACROH2A1, NPTN, RPL9, EBF2, PSIP1, SFXN1, CCT3, PTP4A2, PPP1R7, EEF1E1, PSMD13, PGAM1, CHMP1B, PRKAR1A, PSMD10, CUL1, FKBP1A, DOCK7, PTPRJ, DNAJB1, PTPN11, PCBP2, GSTP1, HSD17B12, SRRT, RPS8, DDT, SUGT1, ERBIN, PGM1, CNOT9, PYGB, DYNLRB1, CHORDC1, TOP2A, DNAJA2, ZYX, PEBP1, PRPS2, LLGL2, EZR, DAD1, PLXNA1, ETFA, APOBEC3C, PSMA7, NAPG, CLU, DYNC1I2, HSPE1, PSMD3, USP14, PFDN6, SSB, ADSS2, VPS4A, NPM1, NNT, EDC4, RPS24, SRSF10, EIF3D, ALB, HSP90AB1, ARF1, MDK, APRT, CD2AP, APCDD1, RTRAF, CLIC4, GOLGA7, IQGAP3, PSMG2, AASDHPPT, GDI1, PHGDH, DCUN1D3, SLC25A13, SMC1A, MTOR, PLSCR3, SSRP1, EIF5, RPL5, LUC7L2, DHX9, COPS6, FXR1, TACSTD2, MSH2, AHSA1, PSPH, FARSB, AFDN, TAGLN2, FBL, M6PR, PFKP, ACTB, LNPEP, HSPA5, NXN, H3-3B, PSMD1, MYADM, G6PD, SMC4, TNS3, RPS26, RPL35, GFPT1, SND1, AURKB, FARP1, CNDP2, ERO1A, BOLA2, QDPR, PLS3, SLC12A2, XRCC5, SLC7A1, VAPA, NSF, WARS1, MYBBP1A, RANBP1, PARP1, RBP1, CD47, HMGA1, BCLAF1, GNAI3, AK2, CSTB, LMNB2, ISOC1, PTPA, CAP1, CBR1, RAB5B, SPTBN5, SRGAP2, IDH3A, OXSR1, SF3B2, CYFIP1, RACGAP1, ITGB4, PFAS, ROCK2, ANO1, LIMS4, KRT18, PKP3, ARPC1B, KRT1, MECP2, MGST1, GOLT1B, RRAS, PSMD2, SCAMP3, ACSL3, PDHA1, SERPINE2, RPL24, UBA2, PLCD3, BID, CLDN7, MCM2, HSPB1, RP2, RHOB, ENTPD8, IMMT, SRM, RPF2, ACTG1, RPLP1, TJP1, EEF2, RNH1, GART, RAP2B, NONO, SPTBN1, ARPC4-TTLL3, AIFM1, GRB2, TGM2, PAFAH1B3, MAL2, ACTR2, HIP1, IPO5, CKAP5, PDIA3, VPS29, CMPK1, PCYT2, RPS2, COPS8, PRPF19, CD44, MCTS1, CPNE1, PDCD10, PITHD1, OSBPL8, PPP2R1A, MYO1E, AHNAK, RAB1B, RPS13, QPRT, SNX6, ABI2, PSAT1, CEACAM1, LCK, LONP1, ACAT2, PSMD12, TFAM, PGM3, SEPTIN6, TCP1, NOP58, ARAP1, PICALM, RAB23, PRMT1, AP2A2, SOD1, PLEK2, CTPS1, LARP1, CNN3, RPS9, PRKAR2A, MDH1, EPB41, RPS7, AP2M1, PLK1, RPL23, KRT19, CTTN, GEMIN5, CCT5, SBDS, ACAT1, RHOA, PTGES3, PGLS, CLDN1, SNU13, UBE2C, PPP1CB, NT5C, CAPNS1, NCEH1, MYG1, BAG6, RPS10, VPS18, LANCL1, ARL8B, TNFRSF10B, USP9X, RPL36AL, BROX, PHB2, CACYBP, RAB10, NHLRC2, MYL12A, PITPNA, SERPINE1, WASF2, TFRC, TRAF5, INPP5D, MACROH2A2, PACSIN2, CD55, SEC24C, PAICS, UGGT1, ICAM1, RAB21, STK24, SNTB2, ATP2A2, MAT2A, TTLL12, HDLBP, WDR36, RAB11B, YES1, YWHAB, ATP2B4, C1QBP, S100A4, PANX1, RPS19, MIF, ARF4, HNRNPUL2, HINT1, LMCD1, FAU, SEC13, TPI1, PSMD6, RBBP7, ANXA11, COPB1, ERP44, MTPN, DDX21, RPL3, NAA10, CYB5R3, GSTK1, MAPRE1, PSMA3, CUL5, ABCC1, S100A6, PPIA, NIBAN1, TRIM28, C1orf116, P4HA1, GGH, ARF5, MMP14, HP1BP3, AARS1, CIT, GNAO1, CCT6A, HLA-A, LSM4, CKAP4, FERMT1, NAT10, TUBB3, EIF2A, EFTUD2, NAXE, PSMB4, SBF2, PSMD14, GLS, KIF23, ABCE1, TUBA1B, PLOD3, EIF2S1, PLEC, ABCF2, AKR1A1, EIF4G1, SEPTIN9, HLA-B, TUFM, ILF2, ACTR3, EIF1AX, PITPNB, CSRP1, ATP1B1, DDOST, STK10, RBM14, STX16, RAB6A, G3BP1, UBE2I, NAA15, ANXA4, GLOD4, ARPC5, PDLIM7, DDX19A, RPL13A, STK26, SNX2, GFM1, RAB7A, ADK, MPDU1, KIF5B, EPCAM, OLA1, MCM5, PABPN1, GALE, EPN3, ESYT1, PCSK9, TES, TRIM47, RPL10A, PLXNB2, UCHL3, TXNDC17, TPM4, DLG1, SCRN1, ATP1A1, TXNIP, SPCS3, HNRNPA0, IQGAP2, TMED10, PTK7, TMEM33, AP1M1, PPM1G, SSR1, HNRNPH1, EIF4A3, RAB6C, CAND1, FUBP1, EFNB1, STRAP, UHRF1, AP2S1, VPS45, MYH9, MYOF, SRSF3, CAPZA2, TTN, PYCR1, GAPDH, RPL22, NHERF2, DCTN1, LMNA, STXBP3, HM13, GNA11, CD9, CRABP2, ASPH, SYK, PPP2R5C, CLTA, PSMA1, LDHA, GNAQ, GRHPR, SCRIB, MYO1C, GOT1, PCBD1, H2BC21, ABCF1, NRAS, EML4, USO1, ANXA5, HPCAL1, COPZ1, THOC2, RAP2C, GRK2, NSUN2, HMGCS1, LGALS1, EPB41L5, STX4, FASN, ALDOC, ITGB1, PSMB3, OGA, DNAJC5, ARHGAP1, AHCY, RCC2, CHMP4B, CYRIB, MAP2K2, OAT, GMDS, PDCD6, USP39, CORO1C, DSTN, USP7, DEPDC7, CNOT12, HNRNPH3, RAP2A, PA2G4, CTNND1, CPNE3, ANXA3, AGRN, ARPC2, PRKDC, TMED7, LIMA1, PTBP1, HSPA8, DKC1, CTSD, PALD1, WFS1, PSMC6, RANGAP1, EIF3I, HSPBP1, SNTB1, PHB1, RPL12, CXADR, SMN2, BLVRA, DDX3X, PGRMC1, PABPC4, TJP2, PPP1CC, PPME1, CLNS1A, PRKACA, TRAPPC3, CFL1, S100A13, LASP1, ALDH9A1, TUBB2B, DLAT, CAB39, CLDND1, POTEE, S100A2, CTNNA1, NAPA, DNM1L, ATIC, RHOG, RPN2, HSD17B10, PACSIN3, DLD, RBM39, LRRC57, SMARCA5, MARK2, SSR4, GMPS, CSNK2A1, FBXO2, AP2B1, RPL35A, CPT1A, COMMD3, SLC1A5, FLOT1, IST1, CTNNB1, PPP2CA, FABP5, HNRNPL, MACF1, PBDC1, PRC1, PRDX5, ARHGEF7, THYN1, IMPDH2, PHLDA1, LYPLA2, XPOT, RPS18, SRP72, PFKM, GNG12, EPHB2, SRSF1, ITPA, FIBP, RPS6, AIP, RPL28, SPTAN1, NUMA1, MEMO1, RPS10-NUDT3, PLCB3, SYNCRIP, TK1, CAB39L, SLC1A4, PSMB7, CBX3, DYNC1H1, RPSA, PFN1, HSPA9, SQSTM1, TPR, IGF2BP2, TMCO1, SURF4, TOP1, SLC12A4, LRRC47, LMAN2, RFC5, C2CD5, MYO6, NAMPT, SLC44A1, PDLIM4, RAD23B, MARCKS, EXOC5, SNRPA1, WASHC4, SMC2, FEN1, SNRPE, L1CAM, H2AZ2, NOTUM, ETF1, CHMP1A, H3-7, PCMT1, RPA1, ANXA2, CLDN3, CD59, GSPT1, PIR, EPHB4, GIPC1, PEPD, CD151, SDHA, CAST, CD276, SNAP23, GET3, EIF3G, LOC102724594, STIP1, ECPAS, ATP5PB, ELOB, EEF1A1, RPL32, TUBA1C, LARS1, GSN, RAP1B, ATP6V1H, BUB3, DYNLL1, NOP56, RAB35, TPP2, CCM2, CFL2, TXNDC5, ITGB5, SNRPN, DBNL, DENR, ANXA1, DCTN2, FYN, ACLY, BSG, NOP2, LDHB, NCSTN, H2BC12L, CARS1, PSMC2, FKBP3, CS, RPN1, MAP1B, RNASEH2B, SLC16A1, LDLR, AIMP1, ADI1, STMN1, STAT1, MISP, UBA1, PLS1, EIF3L, PPP1CA, NACA, ATP5F1A, CRK, EIF5A, SUPT16H, PURA, EPHA2, RRAS2, FAS, SF3B1, RTN4, KRT2, EXOC2, ST13, KIF2A, PSMB2, TNPO1, HSPA4, TMEM43, NOLC1, RPL30, MSN, DBN1, ATP2B1, TAOK2, VTA1, PRKRA, MTHFD1, NT5E, IARS2, PFKL, TOR1AIP1, GLRX, RPRD1B, ANXA6, P4HB, NUDT5, ITGA5, GSR, PDHB, VCP, MCM7, LRPPRC, ALDOA, IGFBP3, SEPTIN7, ILF3, NIBAN2, PABPC1, IPO7, CSE1L, U2AF2, TUBB4B, CSNK2B, EIF6, PARK7, MELTF, RPL31, PRPS1, GPX4, DIAPH1, PHPT1, RCC1, BTF3, RO60, VPS26A, SFN, PRKCI, RPL34, IDH2, SNRPG, TSN, GANAB, SLC25A6, H2AC6, TMX1, KHSRP, RPL13, AHCYL1, GCN1, UBAP2L, MAP4, DPP3, POLR2H, PKM, EXOC3, ETFB, NDUFS3, NARS1, TMED9, OTUB1, FARSA, TMOD3, SLC2A3, WDR1, GAR1, HNRNPC, LYPLA1, DDX1, SLC16A3, ACACA, WDR82, ATXN10, YKT6, CCT8, CAPN1, SLC25A3, COPB2, COL18A1, MOB1A, B2M, NHERF1, NPEPPS, PKP2, PSMC3, TXNRD1, MEAK7, RPS14, PAFAH1B1, DNAJC13, TUBGCP3, RPS6KA3, GSTO1, PRPSAP2, TXNDC12, EGFR, EIF3M, TNPO3, NAP1L4, PRPF8, UBR4, RALB, PDIA6, RPS25, DARS1, SEPTIN11, INF2, RAC1, BAG2, RNPEP, ZC3HAV1, ILK, ABHD14B, HNRNPA1, HNRNPUL1, PTGFRN, UBE2N, NUCLEOLIN, SYNGR2, SLC7A5, FKBP11, SRPRB, S100A10, AFAP1L2, ALDH2, JUP, BAIAP2, PGK1, SERBP1, YWHAQ, DNMT1, RTCB, BKGD, NANS, RPS27, EEF1D, TUBB6

Column: PMIC-26--s001.xlsx-Table_S5-Unnamed_8
Genes (1735): ATP2A2, ATP1B3, RPL35, RPL32, CIB1, STOML2, HADH, LRPPRC, CLTC, H2AC20, FUBP1, CYSTM1, TOMM22, PBDC1, DERA, STXBP2, FMNL2, ADH5, RASA1, MARK3, LMNA, USP10, MGST1, BUD31, DYNC2H1, PLSCR3, VDAC1, CKAP4, TCP1, PSMA3, CPPED1, SKIC8, ERP29, PTK7, MAGED2, MIF, SHMT1, RPS19, HLA-A, RAB10, FXR1, CALR, HSP90AA1, YES1, SNX3, GRHPR, PRMT3, PTPRE, RPS27A, GRB2, ROBO1, NAXD, MACC1, PRDX3, ARHGAP12, CSRP1, ACSS2, UBE2D2, ITGA6, POR, PTRHD1, RPS21, XPO5, CD2AP, RPL15, LLGL2, SMPDL3B, GLRX3, NAXE, DNM1, YWHAZ, ARHGDIA, PPP2CA, TINAGL1, EXOC8, ARPC1B, NIPSNAP2, RPL4, TACO1, LARP1, BZW1, G6PD, HRAS, PRMT5, RPL13A, GET3, ACTN1, DPYSL3, VSNL1, LONP1, USP9X, PSMD12, BLVRA, GANAB, RPL10, UPF1, TUBB3, TUBB, ATP6V1D, CSTB, CYC1, RPL29, CCT3, ITGB5, CPOX, NSDHL, ATP2B3, AURKB, H4C1, PDGFA, SNTB2, PKP3, PRKCI, TOP2A, ARL8B, FLII, GNAQ, PDCD6IP, MYH10, LAD1, HSPA5, AP3M1, SNRPE, ARPC1A, OCIAD2, ENO2, FABP5, MYL6B, EEF1A2, ARPC2, APEH, HSPD1, CS, MINK1, MACROD1, YWHAE, HNRNPA1, ATP11C, COMMD3, APOBEC3G, ACTR1A, S100A13, CDK1, CLIC3, SRSF1, CUL1, ANP32B, LOC102724023, RPL22, INF2, CSDE1, TNFRSF18, ATP5PD, ANXA7, BID, MEAK7, NT5C, CD9, UQCRFS1, DDX1, RPLP2, RCN1, PAFAH1B2, EIF2S2, TPM2, ARHGEF16, MYH14, IDH1, CAPRIN1, PGAM5, TXNRD1, MYO9B, MCAM, ARF1, PRPS1, UCHL5, MYOF, TGM2, TAOK1, RTRAF, PPA1, PPP5C, CBFB, CTBP1, VCP, SNRNP40, ACSL4, SSRP1, KRT1, CDH1, ACTC1, NF1, SDHA, PAFAH1B3, DDOST, LRRC8A, ACY1, CCT7, PGRMC1, PPP2R5D, EIF4G2, KIF5B, WASHC5, DEPDC7, MYO1E, HSPB1, NES, UCHL3, BLMH, COTL1, PRAG1, ACO1, ARHGAP18, KRT18, ULBP3, PRDX5, RPL35A, ENO1, TUBA4A, UBE2V1, ERP44, TSPAN15, SRPRB, DNPH1, COPS6, CCT5, STXBP3, EIF4H, PSMD2, RPL23, TSN, ATIC, EIF2S1, PUF60, TNIK, PPIA, NAP1L4, STT3A, KPNA2, MPZL2, PERP, DPP3, COPZ1, VARS1, USO1, NHERF1, RAB2A, RAB11B, NPEPPS, EXOC3, MYO6, TSG101, FARSA, TKT, ATP6V1B2, NHLRC2, H2AC6, ANXA5, ACTL6A, CHORDC1, MYO1C, TAGLN2, PCSK9, PLXNA1, CTBP2, CKMT1A, H2BC21, HSPA9, EBP, HSP90AB1, GSTP1, CRABP2, AHCYL1, DPYSL2, STMN1, ATP5PB, TUBB2B, HADHA, FXYD6, RHOA, SLC12A7, MAT2A, MANF, EIF3C, STK24, ATXN10, TMEM43, XPO7, HPCAL1, PSME1, SPTBN2, RPL6, SLC25A4, CAPZA1, SLC39A14, M6PR, H1-2, EIF3D, TOMM34, DCTN1, EFHD2, RBMX, LRRC40, TUBA1C, SBF1, ADAM17, RPL37A, RPL27A, CTNNA2, COPE, LRBA, PLCD3, PRPSAP1, LAP3, BOLA2, JAK1, RHOF, CLDND1, TOM1, HK2, ITGA5, SCAMP3, RUVBL2, PSMB1, FKBP3, XPOT, SYK, ATP5F1A, AACS, TUBA1A, FGD5, ADAM10, CAB39L, GRK6, GOLGA7, PDHA1, RTN4, PSMB4, FKBP11, S100A6, TBC1D10B, EIF4G1, TNFRSF10A, AP1M1, ETFA, PRKACG, CDCP1, WDR1, PLXND1, JUP, RPS26, RPS28, CIT, LSR, RPS27, CHP1, ECPAS, BLVRB, TAOK2, EPB41, PLXNB2, GOT2, PITHD1, RPS15, TYK2, ALDH18A1, HM13, L1CAM, PLXNB1, PSMB7, ANXA11, PTGFRN, NAGK, MDH1, PTPRA, ABHD14B, UBA1, PTP4A2, ERH, ERLIN2, TXNDC12, TNFRSF10B, NME1, HMGB2, RBX1, IPO7, SNRPA, SPN, SNAP23, CDC42, PSME3, S100A14, ANXA1, UBAP2L, LYN, VAC14, DHCR7, MPDU1, ETFB, PLIN3, PGD, GSS, KPNB1, MAP2K1, HSD17B12, AIMP2, GTF2I, SLC25A13, CCAR1, EIF5, GNAI1, SPCS3, TFAM, DOCK6, AGO1, DNAJC5, PRPF8, RPL17, TST, EIF6, VPS28, UBA6, CIAPIN1, TALDO1, GIPC1, RPLP0, RHOB, ADCY6, ATP1B1, RCC2, MVB12A, AIFM1, PSMG1, PHLDA1, DDB1, UBE2V2, YWHAQ, ANXA3, SLC25A6, NCSTN, PYCR2, CAPN1, VDAC2, COPS3, CMPK1, PYGB, FUS, PRDX6, TXNDC5, PLEK2, CORO7, DDT, RAP1B, HNRNPM, GPRC5C, CDC50A, FAU, AKR1C3, EXOC6, CCT4, CCT6A, PHGDH, DDX21, IMPA1, SNRPD1, PTPN11, RAE1, PPFIBP1, RPS6, RAB6A, IGF2BP2, MYL12A, TMC7, AIDA, ARPC5L, ACP1, SEPTIN11, COPG2, SAR1A, EIF4A2, SLC16A1, SRSF2, LACTB2, CMTM6, CSRP2, PDLIM4, SRSF6, MAT2B, COX5B, SLC2A1, INPP5D, EPHX1, COPS8, NEU3, LTA4H, PPIB, ASNS, GLOD4, RAB1A, GNG5, DYNLRB1, SF3B1, PLCB3, KRAS, VPS35, IDH3A, RAC1, SEMA3A, FLNB, RPL9, EIF3J, OXCT1, AIMP1, CMIP, PDCD10, TF, RPL12, RAB1B, NAPA, HNRNPAB, KRT6B, WDR64, NUTF2, PFN1, F11R, SNX6, EIF2B4, HNRNPC, TPD52L2, UBE2I, RIPOR1, LGALS3, CSK, RPS14, DDX19A, DLD, PCNA, NHSL3, CAND1, STIP1, FNTA, ESYT1, ECI1, ACTR2, APIP, DNAJA2, RAB7A, DSTN, RFC5, ARPC5, RPS7, CCNY, ABR, PIR, STXBP1, HNRNPU, RDX, EPHB2, ACSL3, RARS1, BSG, TKFC, GABARAPL2, LLGL1, PRDX1, ANXA2, PTBP1, RBBP4, CLIC4, PDLIM7, BAIAP2, RPS16, MRI1, NNT, PSMA4, TFRC, AASDHPPT, MARCKS, CPNE3, SEPTIN2, CXADR, CNN2, HNRNPR, ST14, ATP2B1, FERMT2, EIF3G, ZDHHC5, SUMF2, SAE1, DYNLT1, MTOR, LIMS4, GNB1, PSMB5, CAPN5, TRIM56, EIF5A, SBDS, EIF4A3, CLDN1, HMGA1, DOCK9, RPLP1, TACSTD2, BCAP31, GCN1, NCKAP1, PAK2, DPM1, ERBIN, MELTF, HNRNPH1, KYAT1, NHERF2, RPL23A, CDK6, GOT1, HDLBP, CANX, DDAH1, COPB2, SLC26A6, H1-10, ARL3, DRG2, TTLL12, RPL31, NDRG1, TUBG2, FBL, CTDSP1, PPP2R2A, SLC1A4, ALDOC, TPM1, VPS29, PSPH, MYO1B, ATP5PO, MPST, ANO1, AAGAB, STK10, WARS1, RPL7, RPS11, PSMD3, RPS25, BTF3L4, EIF5B, CLTA, VIL1, BAG2, FYN, MLST8, ARRDC1, HNRNPA2B1, LASP1, DAZAP1, GSR, P4HA1, ADK, CSNK2A1, ITGB4, EIF1AX, LANCL1, FMNL1, SKIC3, ECH1, PRPSAP2, TARS1, MPZL1, EIF3M, PEPD, PSMG2, PPP3CA, CTPS2, PRC1, H3-7, S100A4, ELOB, ANXA6, SEC13, RPS8, TPI1, CNP, CNNM3, TRAPPC3, CYP51A1, RICTOR, DHX15, MCTS1, DAD1, RPL24, PLEKHS1, PPIH, RPS5, FDPS, APRT, SERPINH1, AP2B1, MAP1B, SLC44A1, DNM2, HSP90B1, HNRNPD, RP2, ATP6V1A, GGCT, DCXR, RAP2C, RPS20, API5, AP2A2, UBE2M, TNS3, EPS8, PSMD10, HNRNPH3, HACD3, COX4I1, NUDT5, MTSS2, PSMD8, BANF1, NIBAN2, KHSRP, AIP, ARFIP1, PRDX2, RPS29, ENTR1, TSLIG3C, ROCK2, TES, SH3BP4, SRP68, ALDH2, SND1, POTEE, VIM, ZPR1, CLNS1A, DKC1, STK26, PLOD3, SLC16A3, CTNNA1, KRT2, HARS1, ARCN1, MYL1, EPS8L3, DIS3, SPTAN1, TPBG, ABI1, TAF15, CLIC5, CAP1, MSN, PFN2, MFGE8, YKT6, CLDN3, ACTR3, SRP14, MMS19, ADGRG1, PKP2, AP2S1, MTREX, MKI67, PSMC4, OCLN, EPCAM, ENO3, COL18A1, RAB21, HMGB1, RPS10, PRKDC, MYO18A, ITGA7, RPL19, DDAH2, MME, BROX, RPN1, SERPINE2, AHSA1, TWF1, DBN1, DLG3, TRIM23, FAHD2A, HIBADH, DIP2B, SORBS2, MEMO1, FLNA, PDHB, PRPF19, TPD52, IQGAP3, RHEB, CCT2, ASS1, CD46, KIF23, PSMD5, MATR3, RPL36, SEPTIN7, MCM7, RPL7A, DUT, HSPA4L, DYNC1I2, H3-3B, PGK1, HNRNPL, PSAT1, THYN1, PLAU, TPP2, FKBP4, MTCH2, C2CD5, PAK4, EIF2AK2, IDI1, GRPEL1, EEF1B2, H3C1, LRRC57, YARS1, SYNGR2, XPNPEP1, ITGA3, ANP32A, SERPINB1, SHCBP1, RAB14, RNPEP, MUC13, LYPLA2, SLC12A2, COX5A, WASF2, RAN, SLC4A7, S100A16, SLC5A6, CA9, MCM3, ANO6, RNPS1, SUGT1, DNAJC9, C1orf116, NAPG, KPNA4, SYT1, DCUN1D3, UBR4, NAMPT, RTKN, CD4, AKR1B1, PAICS, TBCB, PPP1CA, ETF1, AHNAK, VPS45, DYNC1LI2, PSMD13, PSMF1, SLC5A3, PCBD1, PLEC, PSMB3, PYGL, ABCF2, COPS2, RRM1, ACTR3B, CACYBP, STRAP, SSR4, ABCC1, APOBEC3C, EXOC7, NUCLEOLIN, CUTA, CRKL, SNRPD3, DSP, RPS12, SRC, VAT1, QPRT, PALD1, LMAN2, CHMP2A, HSPH1, PGAM1, ESYT2, DCTPP1, RPL14, CLIC1, NIPSNAP1, TRIM29, MAPK1, LMO7, RAB5C, MYL6, FIS1, NPM3, TUBA1B, PNPO, HSPA2, ST13, CKAP5, EIF3F, CMTM8, CNNM4, RACGAP1, IDE, PABPN1, CD59, PHB2, SPTB, MYH9, PSMC6, SNTB1, PSME2, UBA2, YWHAG, CKB, RPL18, TAX1BP3, SKP1, BAG6, TLN1, XRCC6, CYRIB, AP2A1, TPM4, ERO1A, SF3B3, FH, CTNND1, EPHA4, SH3KBP1, SYNCRIP, ALB, B2M, TXNIP, WDR77, HGD, COPS4, PANX1, GLUD1, NPM1, STRA6, LSM8, RSU1, EDC4, CTPS1, RAB13, VPS16, ODAD3, SLC12A4, CD151, EIF2B2, PRKACA, PTRH2, CD81, COASY, HNRNPUL2, GNPNAT1, PAFAH1B1, EEA1, CSNK1A1, STK4, PSMA1, EIF5A2, FASN, OXSR1, CSNK2A2, RAD23B, NUDT21, IMPDH2, TPM3, SDCBP, WFS1, CAPG, CD82, DOCK7, PSMD7, CD44, ACAT2, SRP72, MTHFD1, SEC23B, BTF3, PPP1CC, OTUB1, RALA, PANK4, HNRNPF, NME1-NME2, GLO1, UNC45A, ZYX, CARHSP1, GNA11, LGALS3BP, CEACAM1, SNX9, CNDP2, PREP, ALYREF, IGF2BP1, GDI1, HSPE1, GNA13, DYNLL1, KIF14, U2AF2, CYFIP2, RPL28, ACADVL, CEMIP, RUVBL1, EIF3H, EPB41L5, ENAH, ACLY, CNOT1, RACK1, RBP1, HUWE1, SFN, POLR2B, RAB8A, DLST, SVIL, ISG15, EGFR, PITPNA, ABCE1, PEBP1, IMMT, TMPO, CBX3, EIF3L, DRG1, ADISSP, TMX1, ITGA2, RPS3, VCL, PCID2, EPB41L1, CORO1B, ACTN4, SHKBP1, EXOC2, RPL27, MAPKAP1, RRBP1, SSR1, HNRNPA3, PABPC4, COPB1, RTCB, EZR, RAP2A, CYFIP1, ITGB1, SEC24C, CAPZB, EFNB1, GMPS, CLUH, CARMIL1, LSM3, TOP1, TMT1B, SHMT2, JAG1, TUBGCP2, FAM234A, CDC42SE2, PPME1, PARVA, TBCA, PPP2R1A, CFL2, RPL38, CD276, CCT6B, HNRNPA0, OLA1, TWF2, PSMC1, ACACA, PFKM, MDH2, PSMD11, COPS5, CDC42BPB, CAPN2, ARFGEF2, G3BP1, COLGALT1, SNRPA1, LIMA1, ELAVL1, COPG1, HDGF, TRIM28, MCM5, CAMK2D, STMN2, EIF4B, SLK, ARL1, PROM1, EIF2A, DAG1, CAD, NCAPD2, PACSIN2, IST1, KARS1, GFPT1, LRRC1, AMOT, CNOT12, TXNL1, CSNK2B, XPO1, SLC38A5, RPS6KA3, PSMA6, GET4, PPIF, SLC7A5, LIN7C, SOD1, PGM1, LCK, ARHGEF1, PFAS, PODXL, PTPRJ, ACTG1, LSM1, LYPLA1, PRMT1, NDRG3, CEMIP2, RCC1, HMGCS1, RPL3, LCP1, ITPA, VPS25, G3BP2, CNOT9, AGL, RPS10-NUDT3, NCEH1, NPTN, ELMO2, USP5, LAMTOR3, TEX2, BKGD, EIF2S3, CUL5, CEP55, NT5C3A, MACROH2A1, BZW2, RHOG, EIF4E, ACAA2, CNOT10, TRIO, NACA, HNRNPK, SRSF7, SLC25A3, PARK7, VAPA, RHOC, IPO9, KIF4A, GSPT1, BRK1, LMCD1, SRM, VPS26A, NAA15, PFDN2, CRYZ, PSMA7, SFXN1, APOB, FRMD8, EPRS1, PSMC3, ARF6, EXOC4, MOB1A, RPL8, EIF3A, PLS1, AK4, LUC7L2, ARHGAP17, GDF15, LAMP1, EML4, GAPDH, CHMP5, PPP1CB, RPS17, DNAJA1, CDH13, CAPNS1, SMARCA5, SET, GNG12, TJP2, LDHB, SLC3A2, PGLS, FLOT2, PLPBP, AKR7A2, NARS1, SLC7A1, FGD4, HSPBP1, EHD1, WBP2, ACAT1, DLG1, AP1G1, DNASE1L1, NSFL1C, PA2G4, RRAS2, PCBP2, GDI2, SERPINB6, KRT19, NANS, PFKL, DDX5, ILF3, LDHA, TNPO3, TESC, GNPDA1, EPHA2, TIMM8A, CUL4A, MSI2, SQSTM1, HNRNPDL, ELP1, CHMP6, EIF3K, ARHGEF2, NQO1, PDIA6, PFKP, GNG4, RANGAP1, SSB, RPL10A, FEN1, MISP3, AKR1A1, ACOT1, PDLIM1, GBE1, SLC7A6, DBI, RPN2, GSTK1, SCARB1, SRGAP2, S100A11, RPL5, TOMM40, PKP4, EMD, STX4, LGALS1, PDLIM5, MPP7, TFCP2, KIAA1671, MACF1, GCHFR, TMCO1, NUP93, SLC38A2, LRRC47, CYB5R3, MARCKSL1, CYCS, PCYT2, AK2, CNN3, SEC61B, ACO2, PSPC1, SYPL1, MAP2K2, RPL36AL, CPNE1, CD63, TMEM33, TNC, PHB1, PPP1R18, CAB39, SERPINE1, SNRPN, ALDH7A1, FARSB, UGGT1, PURA, SNX12, RAP2B, TNPO1, CASK, UBE2K, H2BC12L, RAP1A, ILK, PARP1, UGP2, VAMP2, ATP6V1H, GNAI2, GART, TBC1D10A, GPI, GALK1, NUDC, SLC38A1, QDPR, VAPB, EIF4A1, EEF1E1, NT5E, GPC1, ETHE1, SLC44A2, IGF1R, NPC2, TUBB4B, PHPT1, CSE1L, SLC1A5, RPSA, SPR, RPL18A, PSMA2, RASA3, SUPT16H, ALDH9A1, TRAP1, PACSIN3, TRA2B, HSPA1B, ADSL, MSMO1, ARPC4-TTLL3, UBE2L3, IPO5, TMED9, CCT8, LRRC59, PDIA3, ANP32E, FKBP1A, ABCF1, CFL1, S100A10, LARS1, CBR1, ATG4B, EEF1D, SLC30A1, MYADM, RNH1, CHMP4B, ARPC3, ILF2, MAGOHB, OAT, ARFGAP2, H2AZ2, BUB3, VDAC3, PAK1, PRPS2, CYB5B, SGTA, TJP1, TARDBP, MTAP, SCRIB, C1QBP, RBBP7, AFDN, MAPRE1, TRAF5, GNAI3, ARHGAP1, EHD4, IRF3, PTGES3, MVP, HSD17B10, SLC25A1, IPO4, GNB2, KHDRBS1, PLK1, STX3, DYNC1LI1, AHCY, HYOU1, RANBP1, TUBB8, ACOT7, ADSS2, CST3, PPP6C, RPS13, SPTBN1, GSN, SRSF10, BPNT1, NOLC1, COPA, PNP, DDX3X, ZC3HAV1, SEPTIN6, SF3B2, STT3B, LNPEP, NOMO3, BAIAP2L1, ESD, ARF4, SMS, EEF1G, IARS1, ACTR1B, VASP, RRAS, PPP1R7, PIK3R4, ATP1A1, RAB22A, LAT2, HSPA8, FOLR1, HLCS, MOGS, PRKAG1, SNRNP70, PSMD4, TBCD, HLA-B, YWHAB, PSMB2, PDCD6, ATP5F1B, PRKAR2A, CTTN, ALPG, PRKRA, FNBP1L, P4HB, RPS3A, PYCR1, RAB35, PLS3, RBM8A, DNM1L, RALY, RPL26, PRKCA, ANXA4, RPL11, STAU1, UQCRC2, RPS9, GNAS, RPS18, FIBP, TUBGCP3, ATP5F1C, CTSD, PIP4K2A, CAPZA2, RALB, SLC25A11, MTPN, CTNNB1, CCAR2, HINT1, LIME1, DCTN2, PPP2R5C, IFITM2, SCAMP1, PSMD6, PHYHIPL, APMAP, RPS2, SLC25A5, PCMT1, GGH, EPB41L2, LSM4, PURB, SNRPD2, SEPTIN9, VTA1, AP1B1, PDZD11, NSF, TECR, MYO1D, USP7, DYNC1H1, EIF3B, MRPS17, RPS4X, ATP6V1E1, RPS6KA1, BRD2, RAB5B, PTPRK, EIF3I, GRK2, RPS24, KIF2A, USP14, LMNB1, PKN1, YBX1, PSMC2, PITPNB, MCM2, YWHAH, PSMB6, TK1, GPC4, PTTG1IP, LRCH1, DBNL, PPCS, RASA2, RPL34, TMED2, HSPA4, IDH2, TRIM25, SLC2A3, FLOT1, TOLLIP, PFDN5, CORO1C, SFPQ, OSBP, IQGAP2, NDUFS1, ABI2, DDX39B, DNAJB11, MISP, DDX6, ARF5, ARVCF, EXOC5, MARK2, PABPC1, SLC31A1, SLC29A1, PSMC5, ABCC4, RPL30, LSS, TUFM, EPS8L2, GSTO1, SSBP1, CUL3, HMOX2, CRK, AP3B1, PPFIA1, EEF1A1, TXNDC17, PRKAR1A, SCRN1, IQGAP1, EIF3E, MYO15B, CHMP1B, NMT1, PSMA5, PCK2, RO60, RPS23, RNF213, FBXO2, PTPA, FARP1, TRMT112, GNL1, ECHS1, PDXK, HINT2, SH3BGRL3, NRAS, NAP1L1, CALU, DARS1, UBE2N, UQCRC1, PKM, PICALM, ISOC1, SURF4, NTMT1, FERMT1, RPS15A, RAB5A, SUB1, THRAP3, EWSR1, VBP1, GALE, PLP2, UGDH, PDIA4, ANLN, PNN, EEF2, SRSF3, RRM2, DHX9, PLCD1, RFC2, NONO, APEX1, TPT1, CARS1, SEC22B, AK1, SEC11A, ATP2B4, SRSF9, PSMD1, AARS1, EEPD1, SERBP1, DCBLD2, GMFB, PTPRF, H1-5, FXR2, ITGAV, RPL21, DNAJB1, MESD, TGFBI, HSPG2, LOC102724594, RPL13, PVR, PCBP1, TMED10, MET, MTMR1, SCP2, CD47, PSMD14, HPRT1, HEBP2, RSPRY1, MSH2, DIAPH1, CSNK1G3, ALDOA, AP2M1, TMOD3, CDK5, PRKCSH, VPS4A, EIF2B1, XRCC5, TXN, PRDX4, EFTUD2, DIABLO, NUMA1, SORD, CALM2, GMDS, FSCN1, NOTUM, ARAF, ARAP1, KLC1, MYG1
